Paper: PMC2888280
Gene lists read by software from the paper's tables and supplementary files (Rummagene). Names were converted to human gene symbols, whatever the organism studied; row order is not kept.

Column: v1.xml-Table_1-Symbol
Genes (11): IVD, HSPD1, PDIA3, NME2, RNPC3, A4GALT, CAT, MDH2, ALDOA, FABP4, ADCY2
